Paper: PMC9633682
Gene lists read by software from the paper's tables and supplementary files (Rummagene). Names were converted to human gene symbols, whatever the organism studied; row order is not kept.

Column: DataSheet1.xlsx-S3-Table_S3_The_correlation_between_cuproptosis_associated_genes_and_lncRNAs
Caption: Click here for additional data file
Genes (9): MTF1 LIAS PDHA1 DLAT DLD GLS CDKN2A LIPT1 FDX1

Column: DataSheet1.xlsx-S6-S6_Differentially_expressed_genes_between_two_subgroups_log2-fold_change_FC_1_p-value_0_05
Caption: Click here for additional data file
Genes (623): SERPING1 TACC3 LY96 SASH3 TUBA1C TPX2 LYZ CLEC7A IGFN1 NOG PDPN TLR7 FYB1 CD44 C2 COL5A1 NSG2 CALHM6 CD58 TCEA3 HSPG2 ADAMTS1 POSTN COL3A1 MYT1L SMIM43 KCNK13 SYNC LPCAT2 FCER1G SLC16A3 RNASE2 FAM114A1 IGFBP3 SLAMF8 NUSAP1 RYR3 LILRA2 CFAP276 PDGFD KLHDC8A SOD2 AURKB TFCP2L1 CENPF HLA-B SLC2A10 CD74 HAVCR2 LAMC1 EEF1AKMT3 XKR7 AMER3 TEAD2 RBP1 ZFP36 GABRG2 OSM JCHAIN SCIN LGR6 F13A1 KCNIP2 PLAU TNFAIP6 S100A9 LOXL2 NUF2 CTF1 RIMS1 NDC80 NALF1 LGI2 CACNG3 NCAPH NEUROD6 LRRC25 ACTN1 TGFB2 CSMD3 C11orf87 DIRAS3 CLIC1 FOLR1 RAB36 PRSS23 MS4A6A NGFR FBP1 COLEC12 ZFR2 TENT5A SDC1 COL6A2 HOXA5 AMH MAOB CD14 OTOS IGFBP5 MMP9 IL1R1 FZD6 PTGFRN TNFRSF12A F3 LAMB1 EFEMP1 SNCB CDCA8 AEBP1 CACNG2 C1QC TREM2 CDKN2C SULF1 CHI3L2 EPHA2 IL13RA2 PTTG1 SERPINH1 PLAUR SIGLEC9 NEK6 PDLIM4 COL8A2 VIM EMILIN2 CRB2 GADD45A TSTD1 SECTM1 FN1 CYBB FCGR3A CITED1 LHX5 ST8SIA3 CCL2 LILRB1 LUM CELSR3 AMIGO2 L1CAM CLCF1 LSP1 ALOX5AP DPYD COL1A2 LGALS3 HLA-DQA1 MET TUBB6 MYH7 DUSP9 TNNT1 SVOP HLA-DQB1 GRIN1 SEL1L3 MORN5 QNG1 GBP1 B3GNT5 TYMP CASP1 G0S2 SPRY4 XKR8 CD109 BGN PLPPR3 SQOR EVA1C OAS3 NKG7 CP FREM2 SCRT1 RTP5 TEAD3 CELF3 F2RL1 GTSE1 APOBEC3C GDF15 DEPP1 IGFBP2 FKBP9 CIMAP3 SPP1 GABRB2 SMC4 HLA-DPB1 CFH RBFOX3 MX1 ACTL6B GPR183 CCNB1 TMEM151B NRGN DDR2 LRRC61 B3GNT7 JAG1 HSF4 SPC24 TMEM196 CLVS2 GRIK1 FMOD CAMSAP3 ALPK3 GBP3 OXTR COL4A1 MSR1 KIF20A CHRM1 HKDC1 MYH11 GMPR HLA-DPA1 EFEMP2 OSMR FLNA IBSP SV2B HLA-DRB1 GJC1 PKIB PLP2 MCUB IFI44L ANXA2 SRPX2 S100A4 HAMP NNMT CCNA2 NPNT CAPG TGIF1 METTL1 PHETA2 NR4A3 GPC3 RUBCNL CFI ST14 S100A6 RAB34 FBXO17 RSPH4A FGFRL1 PBK SPMIP4 MELK GNG12 OLFML3 HLA-DOA CHI3L1 OLFM3 PIPOX COL14A1 CHGB CD163 TOP2A KCNK3 PLSCR1 RTN4R HSPB6 SEC61G SCGB1D2 SOCS3 ECHDC2 PLA2G2A THBD FILIP1L SHISAL1 SAMD9L HAPLN1 SRRM3 SCRT2 FBLIM1 C1QA SSTR2 SPRY1 ITGB4 KLHL4 ANXA1 BUB1B ITGA3 S100A3 CD248 CAMK4 CA10 ITGA2 GABRA3 LILRA4 DES HLA-DMA CA3 APOL1 ACSS3 MAP3K7CL NEXN COL9A3 RSPH1 PLAT SPA17 MARVELD1 CIITA S1PR3 WEE1 IGF2 HOXD9 OAS1 RAC2 CD53 NFAM1 C7orf57 HCLS1 KCNT1 HERC5 SLC12A5 MYOF IFI6 KIF4A DUSP5 MSN SLC43A3 GRIN3A TMT1B NEK2 ITGA5 C7 APLNR C1QB EMP3 CFAP90 SLC16A4 PLBD1 KCNJ11 HLA-DRB5 SERPINE1 TAGLN2 EPCIP PLA2G5 CACNA1I WDR38 DDIT4L CHGA DMRTA2 APOL4 PI16 SPEF1 TIMP1 MT1M CXCL10 EVI2B LCNL1 LTBP2 LAPTM5 SYT4 FCGR2A SPHKAP TROAP BATF3 RAB3C CTHRC1 EMILIN3 SACK1D PDGFA SMIM18 OLR1 HLA-DQA2 PRKCG POPDC1 CAMK2A BIRC5 MPPED1 EMILIN1 TLR1 GLIS3 FOXJ1 TCIM SCGN DDN SLC7A7 DNALI1 CAV1 SRRM4 TNFRSF1A EPHA10 BCL2A1 LRRN4CL CD93 CCDC8 S100A8 GJB2 MMP14 LAIR1 TNK2 PROM1 RGR ELF4 VSNL1 FAM181A SAMSN1 C1S SLC17A8 CCNB2 MT1A TEAD4 ASIC4 RDH10 OLFML2B RASL10A FCGBP SOCS2 ANGPT1 KIF2C ABCC3 TAFA2 NTS SNAP25 RRM2 GPNMB TPPP3 OCIAD2 EPSTI1 CXCL8 ITGB2 IQSEC3 P3H2 COL4A2 S100A10 ANG FPR1 CYTL1 CCN1 ST8SIA4 HLA-DMB CPQ CHRM4 IQGAP2 PTPRC CTSC SLC6A7 RIMS2 ATF3 IQGAP1 NDNF SOHLH1 ICAM1 RUNX1 INA RAB32 ARAP3 SHCBP1 PIMREG COL1A1 ZDHHC22 WWTR1 PLEKHA4 CTSS TMEM271 SOD3 FGL2 CAVIN1 NEFL CARD16 NAMPT ADPRH CAPN5 LAMA2 ITGAL CABP1 CPLX2 PLEK CX3CR1 NID2 MXRA5 C3 PYGL CD86 CNNM1 MOXD1 LCP1 SERPINA5 TEKT1 FLNC STEAP3 MYBL2 C5AR1 PCOLCE GBP2 BUB1 VASN FOSL1 DYNLT5 C1RL ADGRE5 SIGLEC1 HLA-DRA TK1 ZBTB42 BST2 THBS1 AQP1 PIRT CCR1 BCAT1 CENPU FPR3 HMOX1 CPXM2 CORO6 RIBC1 SKAP2 ASF1B SERPINA1 CDC45 DRAXIN UNC79 CUX2 SCN3B SAA1 SFRP4 CDHR1 S100A11 TTR CBLN2 TMBIM1 HRH3 GNG5 SP100 FRMPD1 CFAP144 SLC4A10 UBE2C TNC C1R MAN1C1 FSTL1 KCNC2 CDK5R2 ALOX5 MYL12A TMEM176A PPIC PTGS1 IQGAP3 MRC2 ADAMTS15 CRTAC1 GEM SEZ6L MARCHF4 SPOCD1 OGN LTF PTAFR HLA-DQB2 CAV2 DACH2 MMD2 FABP5 GDAP1L1 FBLN5 CPNE9 CCL5 ISG15 TMEM176B SDC4 RSAD2 SLC11A1 OAS2 SAMD9 RGS16 PTX3 MRGPRF VCAM1 MGP IFITM3 IL1RAP NCAPG KCNK12 ADA2 PDLIM1 CAMKV ECRG4 OASL SERPINF1 NFATC2 CDC20 CHST6 NRSN1 HJURP PSRC1 TM4SF1 LIF ECM2 RARRES2 NEFM TLR2 MAL2 C4B KIAA0040 MFAP4 SLN EMP1 CD302 ABCC8 CYP1B1 TRIM67 VWC2L COL5A2 NIBAN1 LATS2 LTBP1
